Paper: PMC7585435
Source: Rummagene, which extracts columns of genes from supplementary tables. Genes are given as human symbols even where the study used another organism, and not in the table's order.

Column: 41419_2020_Article_3116.nxml--Gene_symbol
Caption: established a screening system for the co-aggregation of TDP-43 and ALS/FTLD causative proteins (Fig. **1**)  Results of TDP-43 co-aggregation screening with ALS/FTLD causative genesTARDBP(ALS10)FUS(ALS6)HNRNPA1(ALS20)MATR3(ALS21)TAF15TIA1FIG4(ALS11)CHMP2B(ALS17)TFGVCP(ALS14)UBQLN2(ALS15)SQSTM1(FTLD-ALS3)TBK1(FTLS-ALS4)CCNFPFN1(ALS18)TUBA4A(ALS22)VAPB(ALS8)ERBB4(ALS19)CHCHD10(FTLD-ALS2)
Genes (19): CCNF CHCHD10 CHMP2B ERBB4 FIG4 FUS HNRNPA1 MATR3 PFN1 SQSTM1 TAF15 TARDBP TBK1 TFG TIA1 TUBA4A UBQLN2 VAPB VCP
